Source: Rummagene, which extracts columns of genes from supplementary tables. Genes are given as human symbols even where the study used another organism, and not in the table's order.

Genes (325): GRAMD1C TLCD1 GPR83 CLDN7 STXBP4 EPS8 ELOVL3 ZNF541 AGO2 GADD45A SPHK1 LIPC SPATA2L TENM1 STOML3 CKMT2 CIMIP2A ANKMY1 FAM221A RPH3AL TBC1D8 EYA3 NAB2 PDGFA PITX2 FKBP5 WNT3 CYP51A1 GADD45G SYN3 INPP4B FOSL2 JUNB PPM1E HECTD2 PHF24 PRLR RDH11 TRMT9B PIK3R1 CELF3 EEPD1 LHX3 BBOF1 TNNT3 GSE1 EPHA7 RHOBTB2 MARCHF4 TOX2 GDA B3GALT2 NPAS4 LRRN3 SLC24A2 KCNH2 KCNQ4 PRKD2 PTGS2 TOX MOV10L1 SKA1 PELP1 MAGI2 CBX4 ANKRD37 SLC16A7 KCNJ2 SGTB MREG SPTB LPCAT2 GLS2 ASB4 C12orf56 GPX2 NLRP12 DGAT2 SLC6A6 SUCNR1 KIAA0513 HROB TMEM108 ISL1 RASSF10 HMGCS1 USP2 KCNK3 CREB3L4 TMEM263 KLHL41 MAN1A1 PDXP GALNT5 IHO1 RAB37 PPP1R3A KPNA2 RASD2 LINGO3 ABCC8 CDH6 APLN SLC7A8 SH3RF3 PRICKLE1 SDK2 MINDY4B SLC38A1 PRIMA1 LRTM2 HTR4 RD3L GARNL3 FGF9 ABHD17B CITED1 GYG1 MB21D2 NPNT ARF5 DSCAML1 GIPC3 SAMD14 CCNA1 PTCHD1 CIDEA CNRIP1 CAV2 LRRC56 GRK3 PTER LRRC8B CHD1L CA9 TAC1 CYTH1 SLC37A1 CASP6 SLC39A6 CAMKK1 TXNDC16 GLRX3 SLCO3A1 CCDC102B HTR3B NETO2 RNF43 ELOVL7 WNT5B NAA40 TSPAN14 RGS7 PRRT1 ACTR3 RORB EFHD2 PER2 CSGALNACT2 NPAS2 PEX5L MIDEAS MPZ ZPR1 MCAM ANGPTL4 GUCY1A1 RHOV ARG2 NTNG1 TEX15 PCSK5 TMEM200A HBQ1 ARRDC1 ATRNL1 RAB3C SIRT4 ZFP36 LDB1 TPH1 SGMS1 JPH1 FAM161B MYT1 MMP15 SNCB ACSL4 RFX1 KCNH1 TAGLN3 AKAP12 FAM81A MTHFD1L LONRF1 ARHGEF16 DAPK2 DHCR7 STAC ELOVL6 PROM1 SGPP2 RGS4 KL SMIM5 COQ10B ITPR1 NUAK1 ZNF750 EXTL1 MYH11 DTNB TRIB2 INSYN2A CERS6 SLC20A1 RGS6 C3orf49 POR FNDC3A IGSF11 POLR2J IQSEC3 SMPD3 PER1 RASL10B IRS4 LRRC2 ERCC6L SLC45A4 BHLHE40 CRY1 EZH2 INSIG1 SMCO4 CIART KCNC1 TRIM66 RNF212B SH3BP1 GAS7 BMAL1 HYDIN MYT1L ZSCAN30 DCDC1 TMEM229B UNC13C TRIM9 JUN MYCN RHBDL2 SH3GL3 SPRY3 MAP1LC3C ICAM5 KLHL18 SPRED3 RXRG SLC30A1 GABRR2 NRIP3 STK32A KCNJ3 MFSD2A PLPPR3 MVD NR1D1 GNG13 PLEK2 HECW1 UGT8 HSPB1 IRF7 TMEM144 PCBP3 PTPRN NRP2 STK35 PABPC1L GPATCH8 PABIR2 FAM78B EHBP1 MPPED2 STK4 DKK2 PC FUT8 RIMBP2 HTR1B L3MBTL3 GRHL1 SYT4 C1orf116 STAC2 PAK5 SCRT1 PDE3A BMAL2 SSX2IP MCUR1 TANC2 CNTN5 ANO5 AMPD3 PRKCI JAKMIP2 CPLX2 CENPK NEFM KCTD17 ST8SIA5 CISH NME4 RELN GPR139 AP5B1 RASL12 TRIM29 AANAT MDGA2 DNAI1 GGA2 HPCA
Column: 41467_2020_18061_MOESM9_ESM.xlsx-CycleAnalysis24hrPeriod-SP_time-series
Caption: RNA-seq profiles, validating dissection technique and down-stream analyses (Supplementary Fig. 3a and Supplementary Data **6**)  Supplementary data 6

Genes (553): TMEM255B NTNG1 XK HTR3B RGS7 DIRAS2 TCP11L2 FAM161B NETO2 MTHFD1L PLEKHA6 GADD45G PRIMA1 TMEM229B CHRM4 SH3BP1 MYO16 TXNDC16 RPH3AL MINDY4B PYCR1 RAB3C TRIM29 ARRDC1 IDI1 CAPSL ABCA1 SLC24A2 ANKRD37 SMIM5 SIX2 ABHD17B GALNT5 TEF LRTM2 FHAD1 MGAT5B TRMT9B MCUR1 NWD2 KCTD17 MAN1A1 KCNJ2 TVP23B SACK1G CDH6 MYT1L EPS8 TENM1 PRL TMEM74 ZNF541 BSPRY RASD2 AREG KLF11 CERS6 ATRNL1 LRRC3B PRICKLE1 BTC EPHA5 TMEM144 ST8SIA5 TMEM200A PDE10A PLPPR3 GDF11 ICAM5 EBI3 ELOVL6 ELOVL7 HROB RGS4 RELN PRKD2 LMO7 MFSD2A JPH1 ABCC8 TRHDE STOML3 MAP1LC3C PEX5L FRMD3 SCNN1G RAB11FIP3 PTPRO NGFR CSGALNACT2 SH3RF3 PIK3IP1 BEND3 TRMT10A PABIR2 NPNT CAMK4 CAV2 LACTB2 GGA2 HECW1 TMEM215 INPP5J PCSK5 RD3L CA2 PROM1 ANGPTL2 VAV3 LHX3 PITX2 RFX1 PC CELF3 KCNH1 KCNC1 ADARB1 LRRC8B L3MBTL3 SPTB NLRP12 CENPK DKK2 LDB1 IGSF11 MDGA2 GTF2A1 PTGS2 DIO2 ATP2B1 KLHL18 BBOF1 DUSP4 MVD EEPD1 TGFA KRT7 PRKCI SOX14 H1-2 STK35 CNRIP1 FKBP5 GPX2 PHF24 TUBB6 TRIM9 KIAA0513 CIDEA DHCR7 C12orf56 KLF12 ATF3 LRRC52 SYT4 CHD1L FBXO42 IL17RB ARF5 PER1 ASB4 NME4 TRIB2 NAMPT DISP2 KCNH2 QRFPR BMAL1 TOX SLC39A6 CLOCK INSIG1 ATP6V0A2 PER2 NPAS2 EML1 HYDIN NR1D1 VEGFD ANOS1 RAB27B ZNF750 BRIP1 KLHL41 RAPGEF5 TLCD1 STC1 MYCN GYG1 AVPI1 TMEM86A GLS2 GRHL1 ISL1 THBS1 DAW1 EHBP1 ZSWIM4 C1orf116 AMMECR1 SYNC OLFM1 CDKL1 CPNE9 SGIP1 CYP51A1 RASL10B CYTH1 ATP8B1 SLC6A15 CCDC102B DLK2 NDRG1 CXCL14 MIDEAS MAN2A1 HRH3 DNAI1 SEZ6L PPP1R3A SUN1 BDNF CRY1 ATP7B LSS ASTN2 KIF21B SLC30A1 POLR2J MCF2L FUT8 SLC4A11 SEMA3A SPATA2L CISH ENPP5 SLC38A1 RIMBP2 TAGLN3 LINGO3 CAMKK1 TAB3 RELL2 NUAK1 CFAP20DC DCDC1 BMAL2 SH2D4A GRAMD1C TOX2 MELK RASSF10 PCOLCE2 ZBTB35 SUB1 PPFIBP1 SLC12A1 TRIM66 CASP6 GADD45A STON2 GIPC2 TMEM108 RNF43 MPPED2 GPATCH8 AP5B1 JADE3 TSPAN14 TTLL10 PRSS12 SAMD14 LRRN3 ANKMY1 NEFM PPM1E RGS6 KLF10 KAZN KCNQ4 ARHGEF16 MOV10L1 RHBDL2 GABRR2 EBP PDGFA TRHR CDR2L TMEM181 TEX15 ERCC6L ATP2C2 CREB3L4 SQLE SH3GL3 SLC45A4 PTER UBE2G1 KCNJ8 ITPR1 CA9 ADCY1 MB21D2 GUCY1A1 CHRNB2 DSCAML1 GIPC3 FLRT2 NRP2 ACTR3 YPEL2 SMCO4 EZH2 ANO5 PCSK1 ATP6V0A1 S1PR3 STK4 SMPD3 CLDN7 TSHR NR1D2 ACSL4 IHO1 NAA40 ZSCAN30 TRERF1 ADARB2 CHDH SLC37A1 HDAC9 TANC2 COQ10B PPEF1 KCNJ3 HPCA JAKMIP2 NKAIN1 AKAP12 NPAS4 SNCB LONRF1 GFOD1 IRF7 DLL4 WNT9A NEU1 SLCO3A1 SHCBP1L SGMS1 POU1F1 GSDMA SPHK1 FNDC3A TBC1D8 STAC2 TNNT3 PTPRR CPLX2 HBQ1 DPT INPP4B MPZ AGO2 BHLHE40 CASR UGT8 SGTB STPG1 FAM78B KSR2 PDE3A HLF MTNR1A TULP4 PCP4 APLN EYA3 TCP11 RXRG HSPB1 DEGS2 CDK5R2 EMILIN3 SUCNR1 RHOV ARG2 RHOBTB2 PELP1 RNF212B DRD1 MACIR MREG SPRY3 EXTL1 RAB37 MCAM FAM221A GLA RET MYT1 MSMO1 DTNB CBX4 SCNN1B GDA INSYN2A NRIP3 WNT5B LRRC56 EFHD2 TMEM263 STXBP4 ANGPTL4 SFXN2 MARCHF4 IQSEC3 CREM MMP17 XKR7 GLRX3 KASH5 RDH11 GARNL3 GPR101 MFSD6 VCAN DNAH7 PAK5 PLA2G3 NEUROD4 MYPN DAPK2 RASL12 YBX3 ZPR1 MTCL1 CITED1 PDXP GRK3 GPR139 SGPP2 GJD2 ARAP2 TRPC7 NAB2 PTCHD1 FGF9 PADI2 PABPC1L DUSP6 CDIN1 PCBP3 HTR4 TAC1 WNT3 KCNK3 SLC20A1 RORB SCRT1 UNC13C MMP15 LIPC CCNE1 SKA1 CKMT2 FAM81A PRKAG2 SLC16A7 FOSL2 KL ERF SCD SLC7A14 RGS9 CIART EPHA7 PLEK2 LIN7A GPR83 KLC3 CERKL LDLR B3GALT2 PTPRN NOL4 GAS7 SPRED3 USP2 SLC7A8 POR GSE1 TPH1 SIRT4 ANGPTL7 TSSK3 MAP2K6 SEMA6A MBNL3 MYH11 PHACTR3 PRLR AANAT HECTD2 HTR1B AFAP1L2 CDS1 ZFP36 DNAJC5B IRS4 PIK3R1 CASK PTPRU CCNA1 GTF3A SDK2 MAGI2 CASZ1 PEAR1 CIMIP2A DGAT2 ARHGEF37 ELOVL3 HCN2 LRRC2 NMNAT2 GABRG1 AMPD3 SLC7A10 CNTN5 SSX2IP ARHGEF28 PRRT1 TEC KPNA2 CLEC2L HMGCS1 STK32A LPCAT2 GPR158 DDC HEYL AMDHD1 STAC GNG13 SLC6A6 JUNB C3orf49 SYN3 JUN FYB2 DOK6 OCIAD2
Column: 41467_2020_18061_MOESM9_ESM.xlsx-CycleAnalysis24hrPeriod-Unnamed_4
Caption: RNA-seq profiles, validating dissection technique and down-stream analyses (Supplementary Fig. 3a and Supplementary Data **6**)  Supplementary data 6

Paper: PMC7453030
